Source: Rummagene, which extracts columns of genes from supplementary tables. Genes are given as human symbols even where the study used another organism, and not in the table's order.

Genes (5): CD14, CD33, CD4, CD8A, SELL
Column: media-5.xlsx-Thresholds-Feature
Caption: applied a MMoCHi hierarchy using the same markers used for sorting (Fig. 2b, c; **Supplementary Table 4**)

Genes (8): CD14, CD19, CD27, CD33, FCGR1A, IL3RA, MRC1, NCAM1
Column: nihpp-2023.07.06.547944v1.pdf-55-CD127

Genes (7): CD14, CD19, CD33, CD4, CD8A, PTPRC, SELL
Column: media-3.xlsx-FACS_Panel-Target
Caption: performance using T cell subsets, which are well-defined by surface marker expression and functional readouts**2**

Paper: PMC10350048
